Gene lists read by software from the paper's tables and supplementary files (Rummagene). Names were converted to human gene symbols, whatever the organism studied; row order is not kept.

Genes (220): ANXA1, FLNC, EEF2, ACTN1, ITGB1, ASPN, TAGLN, KCTD12, A2M, CAVIN1, HBB, RCN1, FTL, HBA1, ORM1, HPX, PRELP, SERPINA3, DCN, CSRP1, PDLIM7, PRDX6, EEF1A1, HSPA1A, GSN, H1-2, CTNNA1, RPN2, S100A11, H1-0, AGR2, LRRC59, HDLBP, FBLN1, CANX, PFN1, CAVIN2, PABPC1, COL1A2, TNC, KRT18, KRT19, FLNA, KRT1, CALM1, IDH2, TST, H1-4, CLU, LRPPRC, SERPINA1, PALLD, LAMB2, ITIH2, MUC2, VTN, GANAB, PARVA, EMILIN1, CALU, LMNB1, OGN, COL6A1, PGD, CHGA, COL1A1, H1-3, RSU1, VAT1, DES, HSP90AB1, HSPA8, HSPE1, COL6A3, LUM, TNXB, HSP90B1, DPYSL2, F13A1, S100A8, HSPA5, AHSG, PARK7, PLEC, COL12A1, SERPINB1, TNS1, LMNB2, PGM5, VIM, ANXA5, MYH10, DHX9, EEF1B2, CLTC, FCGBP, APCS, FH, LAMA4, PGK1, CKB, RPL5, PYGB, MDH2, CA2, PPIA, CA1, SND1, FHL1, TPM4, KNG1, LAMB1, LGALS3, VCL, FGA, CPA3, KRT20, CLCA1, FERMT2, TXNDC5, TGM2, LMNA, COX5B, CFB, TLN1, EEF1G, SYNPO2, ADH5, NES, FGB, WDR1, MAP4, TPSAB1, S100A10, SYNM, FN1, ACTN4, ANXA2, TXN, POSTN, ANXA6, AOC3, BGN, AHNAK, HP, RPS27A, EPX, SEPTIN7, COL14A1, LGALS4, MYH11, LPP, RPN1, TPM2, RANGAP1, LDHA, EHD2, YWHAZ, GAPDH, TES, RRBP1, ENO1, ATP5F1B, FGG, HSPA9, CTSD, PRPH, CDH17, CALR, P4HB, LGALS1, MYL6, HYOU1, SMTN, MYO1C, MYLK, KRT8, EEF1D, COPA, CALD1, TPM1, MVP, HSPD1, AKAP12, MYH9, HSPG2, FLNB, SORBS1, VDAC1, C3, APOA1, COL6A2, TGFBI, NID1, CFH, S100A6, HADH, HRG, C4A, PDIA4, TF, PDIA3, PSME1, HSPB1, SERPINC1, CNN1, TALDO1, S100A9, DCD, MSN, SPTAN1, LAMC1, ACAA2, DPYSL3, PSAP, NID2, PKM, SPTBN1, EPB41L2, CKAP4
Column: oncotarget-07-37226-s002.docx-0-Gene_Symbol
Caption: the DEPs into clusters. The 222 proteins were classified into 6 clusters (Figure 2, **Supplementary Table S2**)

Genes (20): H1-4, EPX, PRPH, HSPA5, FGG, TNC, CKB, FGB, FHL1, FGA, RRBP1, TPM2, H1-2, MYH9, H1-3, S100A8, CALM1, TPSAB1, S100A9, TPM1
Column: oncotarget-07-37226.nxml--Gene_Symbol
Caption: criteria as described in Materials and Methods section, and the fold change cutoff was >**1**  Top 10 differentially expressed proteins (up-regulated and down-regulated) between the ICCS and NNCMSS100A9MYH9TNCHSPA5FGBFGGEPXS100A8RRBP1FGATPM2TPM1TPSAB1CALM1FHL1PRPHHIST1H1DHIST1H1CCKBHIST1H1E

Paper: PMC5095071
